Paper: PMC11779605
Source: Rummagene, which extracts columns of genes from supplementary tables. Genes are given as human symbols even where the study used another organism, and not in the table's order.

Column: Table1.xlsx-Supplemental_Table_1__ProbeAnno-Unnamed_2
Genes (773): BCL2 EME1 IL27RA SMAD7 CD68 IRF3 VEGFB MAP3K14 CTNNB1 E2F2 EPAS1 ASH1L GMPS CCS ELOVL5 NUDT2 ERO1A CACYBP IL7R SIGLEC5 NEIL3 SQSTM1 JAG1 PARD3 NCOR1 CSF3R NT5E BYSL DTL MUC16 FOS TLR4 G6PD CTSW CDCP1 HSPB1 CCR4 SNAI1 CREB1 COP1 PDGFRA PARVA UGDH CSF2RA TMUB2 PTGER2 TYROBP LAMTOR4 COL6A2 TBP RET LAIR1 CDH1 VEGFD MTOR MAPK13 ESRP1 IL2RB ABCC1 IL7 SMC3 MYB PDGFRB CD244 PLK1 TOX HMOX1 CDK2 CD84 CDCA5 IFNG TTK VEGFC CXCL11 CD4 ROCK1 PTGER1 KIF2C SIN3A FLT4 STIP1 STING1 ITGB5 PDCD1LG2 PARP2 EP300 CDC20 BCL2L1 PLCB3 ATP7A RPA3 EDN1 TMPRSS2 TGFBR2 TBC1D10B TPI1 LTA HK2 IFNAR2 ATXN7 STAT3 BRMS1 PTPRC CCNB2 CDC25A OAS2 TCOF1 SOCS1 RAF1 ITPR3 TEAD1 BUB1B RPTOR IL3RA TNFRSF18 SREBF1 IKBKG HUWE1 CD300A NOS2 CXCR4 CCL19 PHB1 CD86 FLT1 FBLIM1 SELL STAT4 KEAP1 ATR LOX UBE2T LILRB2 PDGFB PSMC4 CDH11 TAP1 CCND1 CXCL9 APC INHBA MUC1 HCK TNFSF8 THBS1 HLA-DRB1 CCNB1 HLA-E IDO2 FPR1 KIR3DL1 HMGA1 ACKR3 CD44 TXN2 RBBP5 ALDOA UBB OAZ1 CCR5 NF1 AMOTL2 MAP2K1 HGF FGFBP1 IL15RA B4GALNT1 ACKR2 CENPA BRAF SKP2 NEK2 IL10 TP53 ITGA8 ATG4B THBS2 AXL GALNT3 CD40LG IGFBP3 SDHA PRDX1 SQLE CLSPN BHLHE40 SLIT2 MET PIK3R4 RAD51 DKC1 DOCK1 FRMD6 CDK4 ARID2 KDM1A SOD1 PARP3 IL2RA NFAM1 LAMC2 ABCF1 SFN KRT17 TNF ATRX CHMP2A AKT1S1 IL21R CD6 ACSL3 EGF CMKLR1 LAMTOR5 SERPINE1 LTBR SMS HRAS EOMES SLC7A5 NSD1 ATM TCL1A PNOC FLT3 ADORA2B CTNND1 TRAT1 FGF7 ATF2 CYFIP1 CPA3 PMAIP1 VAV1 CPT2 LAG3 LRRC32 MYL9 SPHK2 ANGPT2 RBL1 POLR2A BLK CCL2 JAK3 MAP2K2 ZEB1 LAT NRAS PSMB7 ASXL2 LAMA2 BCAP31 FBN1 PCLAF PFKP PTGER3 BRIP1 LCN2 EZH2 GZMH NCAPG CD3D ARG1 FASTKD4 TOX3 CDH5 SOCS3 BMPR1A JUN KIF20A ENTPD2 P4HB KPNA2 FMOD YAP1 FOXP3 CRK MLANA OSM RAD54L FOXP1 CSF1R CCL4 SH2D1A FZD7 JUP CCL13 IFNA1 GREM1 PTPN6 KLK2 JAK1 PTGS2 BAX MNDA ADH1A CFLAR NANOG RIMKLB CD53 STAT1 GZMB SSRP1 ERBB3 NCK1 EPCAM HDAC1 PTEN BTK BMPR2 PAK2 IL6 IDH2 ATF7IP ERN1 PRIM1 OSMR CCR1 TSPAN1 NOTCH3 STAG2 P4HA2 KMT2A SH3PXD2A MMP9 CA9 BAD CD33 FCRL2 POU5F1 TNFSF14 CALML3 RBX1 TP73 IL22RA2 ARID4A CD274 H2AX ALDH1A3 PKM ENTPD1 DUSP6 MS4A4A GRAP2 HLA-B GRHL2 B2M LIG1 TIMELESS SPIB GLUD1 SPDEF SHH ATG2B PLEK2 CD22 PDK1 MAPK14 PPAN BLM ICOS GPT NOS3 IRF7 NBL1 TNFSF13B CARD11 EIF4G1 TLK2 GZMK CD80 CAV1 KAT2B TERT EPC1 PTCH1 RAD54B SAV1 RB1CC1 GNLY FZD8 RFC4 TPX2 KIR2DL3 KDM3B SLC2A1 NDUFA2 KDM6A TGFB2 GPNMB TGFB1 VEGFA PSMB9 DCN TAPBP MDM2 SIRPA IL6ST SOX7 CD3E CCNK POLE ARID1B B4GALT1 LAMTOR1 CD209 JMJD1C LCK CDK6 ACTG2 NKX3-1 CREBBP TOX2 PDLIM5 SRM ABL1 TEAD2 CD38 KDM5A CCNA2 ITGAL KLK3 GSK3B CD27 LTB TGM2 FSTL1 NDUFB1 FGFR1 CCNE2 LMNB1 RASA1 KIF23 AGO4 KDR IL10RA CD8A ESR1 EIF4EBP1 GUSB NME1 RUNX1 IL4R MAPK8 OAS3 IGF1R PIK3R3 CD40 DNA2 RNF111 PIK3CA AR IQGAP1 JAK2 KAT6B PGK1 PCNA GLUD2 RFC2 SKIL WRAP53 ABCG2 BCL2A1 VCP SPINT2 WASF2 SPINT1 CD8B LAMA4 ITGAM OAS1 CCR2 ADM TFRC PRDX2 ZMYM2 MLH1 KLRK1 DNAJC14 UBE2C TGFB3 HDC KLF5 TNFAIP3 PLAU LATS1 NFKB2 CCND2 COL4A1 PRKCA CYBB IL12RB1 ITGB2 TRRAP RAC3 LTBP1 HIF1A LAMC1 RRAGC FGFR3 TNFSF11 MGA RICTOR CSF2RB FZD1 NRDE2 KLRG1 AIMP2 PSMB10 EGLN3 LIN9 CCR7 MCM4 MSH2 ABCC4 EIF2AK3 MCL1 PGF MX1 STK3 WNT5A MLST8 IL12B IFNGR2 C3AR1 GLUL GPX1 SF3A1 MTHFD2 LAMB3 E2F1 MAFG HSD11B1 LDHA DOCK2 KRAS STK4 GSR PRF1 SF3B1 TERF2IP ITGB6 BIRC5 ATG101 KRT16 SOX2 SDC1 ITGAX HLA-C SLC1A5 PA2G4 IDO1 CD3G IL9R TNFRSF9 UCHL5 HAVCR2 TPD52 TXN AKT3 COX5B KIR2DS4 TRAF6 ATOX1 PRDX6 REL PIK3CB MYBL2 CXCR2 CGAS CD19 NCOA2 COL6A3 MAGEC1 MALL CEACAM1 ITPR1 KIT GRB7 EGFR IRF1 PIK3R5 CHEK2 ITK PIK3CD AKT2 TFDP1 SETD2 CHUK AURKA ARID1A BRCA1 MAGEC2 KIR3DL2 SOS1 KMT2D TET2 CD47 ESR2 KIR2DL4 CDC25C ACOT12 HLA-DQA1 FAS FANCD2 WWC1 CCNF NUF2 MST1R CDK12 FCAR CCNT1 CCL21 COL6A1 CCL5 AGO2 IDH1 TAP2 ERCC3 SNAI2 LYN ROCK2 NFKB1 PRKCB WEE1 SLPI MS4A1 SACK1A CD247 DLL3 GZMA ICAM1 TNFRSF17 DICER1 CDKN1A CXXC5 TUBG1 TIGIT PDCD1 PBRM1 ITGB8 ITGA11 COL4A2 RB1 RUVBL1 GABPA TOP2A FANCI GTSE1 CXCL10 NFATC2 SORD PUM1 HLA-A SUPT16H IRF4 CASP3 FEN1 PLA2G4A FOLH1 BRCA2 CDKN2A ATF4 SMO PFKFB3 PLCG2 WWTR1 TEK PARP1 MS4A2 ABI1 EHHADH ARID4B FOXA1 MYC ITGAV NCF2 FGFR2 CBX2 ITGA5 CCNE1 GSTM4 AKT1 KLK4 SRC MCM2 KLRB1 MAP3K7 ALK ITGA1 RAD51AP1 TXNRD2 MKI67 FASLG SYK ZAP70 CTNNA1 DNMT1 TRAF1 CXCR6 CHD8 CDK1 CD14 CEACAM3 TNS1 XBP1 FOXM1 FBLN2 PTGER4 GABARAP MAML2 GNAI3 VWF TNFRSF4 RFC3 TBX21 ERBB2 NFE2L2 LAMTOR2 ESRP2 CD276 MYD88 RRM2 S100A12 PDPK1 PIK3R2 PIK3R1 ADORA2A EXO1 CHEK1 XRCC2 MAPK1 CD163 TCF7 CD34 IL11 IFNAR1 FANCA TOX4 ITGB1 TLR3 TJP1 IL2RG STK11IP LY96 FZD4 IL15 CTLA4 CD28 NKG7 KLRD1 PTCH2 SIGLEC9 MSLN SERPINB5 CDCA8 AURKB KAT6A CLOCK HJURP BUB1 PRKACA RELB NCR1 BIRC3 NCF1 MAPK3 SKA1 LAMB1 MRPL19 ITGB3 TNS4

Column: Table1.xlsx-Supplemental_Table_1__ProbeAnno-Unnamed_10
Genes (774): SKP2 RRAGC ESRP1 CCNB1 LRRC32 TP53 FRMD6 IL9R NOS3 MALL RET WWC1 CREB1 NEK2 ITGB1 TXN NKX3-1 STING1 AKT3 IFNAR1 FZD4 CDH5 MGA TFDP1 LMNB1 CD274 SH3PXD2A IL21R CHEK1 BIRC3 ADM EPCAM CDK4 FCRL2 SOS1 BAD LIG1 SOX7 PDLIM5 TET2 NF1 BYSL TAP2 TIGIT RFC2 TOX2 IL2RG KEAP1 XCL1 NUF2 RBX1 AIMP2 MRPL19 CD40LG IL2RB LOX CD34 ATR SKIL DLL3 CCL4 CSF3R KIF20A GRHL2 CSF1R BLM SF3B1 VEGFC CCL2 CDCA5 TNFSF8 MLH1 MYB FOXA1 CD53 JMJD1C CXCR6 ROCK1 FPR1 ITPR3 IL12B ERCC3 SQLE PUM1 CD84 EIF4EBP1 CLSPN LAG3 TNFSF14 IL7 ITGAM ESR1 ARID4B BCL2L1 MTOR CCL21 SELL PGK1 CD3E CDK1 MCM2 GPX1 PIK3R1 SOD1 GPNMB SAV1 TCF7 ERBB3 GABARAP EXO1 AMOTL2 E2F2 ITK UCHL5 ITGAL RFC3 CFLAR FZD8 MAPK8 CD80 TAP1 EGFR KDM5A TPD52 DNA2 LAMB3 CCR4 DOCK2 TLK2 PRKACA EIF2AK3 RNF111 TMPRSS2 IFNA1 ASXL2 CTAG1B ABCC4 RAD51 GSK3B AGO2 TPI1 PDCD1LG2 RBL1 ATF4 CD3G AKT1 RUVBL1 TCL1A KIR2DL3 CDCA8 PPAN SIN3A TBC1D10B POLR2A TNFAIP3 ERBB2 HUWE1 ICOS BMPR1A GPT CCND2 MCM4 CCR2 RRM2 VEGFB PDCD1 CXCR4 ATM P4HB PARVA BMPR2 TEAD2 MAML2 IL6ST GLUL MCL1 PTPRC NDUFA2 STAT1 TRAF6 TERF2IP NANOG ITGA11 NKG7 NOS2 SPHK2 TGFB2 ICAM1 MAPK1 EOMES LAIR1 SFN TNFSF13B ERN1 FAS UGDH PRDX2 CCNF PLA2G4A NOTCH3 IDO1 PIK3R2 IL4R MET OAS1 CD209 CD22 IL15 KRT17 RPA3 KLRG1 SORD LCN2 FANCI DCN MAP2K2 CMKLR1 IFNGR2 NUDT2 PDK1 ROCK2 NFKB2 ACOT12 ALDH1A3 SOX2 KAT6A BCL2A1 CTNNB1 CDC20 FSTL1 DOCK1 SIRPA PLK1 CD247 SLIT2 CPA3 RASA1 CD244 CD27 BCAP31 ARG1 AKT1S1 IL27RA CD8B EPAS1 BUB1 GZMB PCLAF RICTOR BCL2 CEACAM3 PAK2 KIR3DL1 CD68 SPINT1 NEIL3 TMUB2 HCK CCNE2 ZAP70 GZMA PCNA MAGEC1 ESR2 PRKCB DKC1 ANGPT2 LAMC1 BRCA2 MS4A4A CLOCK COL6A1 RB1CC1 HLA-DRB1 MAP3K7 HK2 IFNG ENTPD1 AKT2 NCOR1 COP1 RELB NCF2 MAGEC2 CXCL10 KLRK1 TRRAP TGFB1 GSTM4 PLEK2 MYD88 FANCA LILRB2 PIK3CB CD86 IDH2 BUB1B CASP3 OAS2 STAG2 LAMA4 CEACAM1 HLA-C PRDX6 CHUK OAS3 WNT5A MLST8 ITGB2 FMOD SACK1A GTSE1 PLCG2 PIK3CA HMOX1 NCK1 NRAS MYC UBE2T HRAS ZMYM2 PSMC4 PRKCA CCNE1 LATS1 TOX TERT RAD54L XRCC2 IFNAR2 HMGA1 CTLA4 FOXP1 ATOX1 TRAT1 TNFRSF18 VAV1 LAMB1 VEGFD B4GALT1 CCS KIF2C CPT2 STK4 LCK NCF1 LY96 PKM IDO2 FEN1 STK3 GNAI3 BIRC5 LAMA2 OSM CYFIP1 PFKFB3 FZD1 CHMP2A MYL9 FZD7 GUSB EIF4G1 PTCH2 RAD51AP1 EHHADH GABPA SMC3 KLK3 SIGLEC5 SH2D1A COX5B PTCH1 MAP3K14 EZH2 TNFSF11 PDGFRA PIK3CD MAFG SSRP1 STK11IP GNLY HSPB1 TNFRSF9 CCL13 CD44 SPINT2 WASF2 FLT4 SKA1 STAT4 BRCA1 ITGB5 HIF1A ADORA2A BRMS1 CYBB PTEN PTGER1 HJURP KLRD1 IL12RB1 GZMH CDH11 CXCR2 PIK3R5 NCAPG SLPI IL7R CDKN2A ITGB6 FBLIM1 KRT16 PIK3R3 RBBP5 PTGS2 LAMTOR4 SERPINE1 MAP2K1 IL10 ADH1A CDC25C KAT6B ADORA2B CD276 SERPINB5 ELOVL5 COL6A2 CCL5 MUC16 CYP4A22 IRF1 ACTG2 MAPK13 TTK RIMKLB RB1 IL22RA2 CCNA2 E2F1 SLC2A1 NT5E TPSAB1 CD3D APC SRM TEAD1 MSH2 CCR7 TNS4 B4GALNT1 PDPK1 FBLN2 RPTOR HAVCR2 MSLN LAMTOR5 TRAF1 ERO1A PRIM1 HLA-B LTB CACYBP EDN1 ARID2 TXN2 COL6A3 NCR1 PA2G4 NBL1 PNOC FOXM1 FGFR1 GALNT3 B2M CENPA CDK6 TXNRD2 TNFRSF4 JAK2 NFE2L2 FCAR ARID1B CD6 PTGER3 POU5F1 NCOA2 CHD8 IDH1 KMT2A MLANA CA9 CD40 POLE IRF3 ESRP2 TNS1 CSF2RA AGO4 IRF4 GMPS COL4A2 ARID1A FOS SOCS3 EGLN3 JUN AXL PRF1 CD14 LAMC2 OAZ1 VEGFA BRIP1 SHH CXXC5 SDHA ACKR2 WWTR1 BRAF AURKA CAV1 PDGFB NFATC2 CTNNA1 KDR TGFB3 FBN1 SF3A1 IKBKG TUBG1 DICER1 CCNK SETD2 JAK1 CARD11 STIP1 SQSTM1 ARID4A UBB ATXN7 MNDA DUSP6 ITGA8 JAK3 OSMR CXCL11 ITGAX FASLG SREBF1 ABL1 HLA-E TIMELESS CALML3 NFKB1 TGFBR2 CD28 CDC25A IL2RA DNMT1 HLA-DQA1 CD8A IRF7 ATRX ITPR1 SMO KIT JAG1 CD19 NDUFB1 TYROBP CSF2RB GLUD2 IQGAP1 CD47 LAT TGM2 CDCP1 CRK AURKB RAD54B DTL CCR5 CDK2 FGF7 WEE1 ATG101 FCGR3B PARP3 VWF FOXP3 GRAP2 PARD3 GREM1 ATF7IP ACSL3 SYK IGF1R ATP7A TOX3 NFAM1 LTA ATG4B GLUD1 CCNT1 YAP1 WRAP53 TFRC KIR3DL2 TLR3 REL PARP2 CBX2 KLK4 VCP PSMB10 HDC CD33 KDM6A STAT3 PHB1 RFC4 PMAIP1 KLF5 KAT2B CCND1 BHLHE40 KIF23 SUPT16H BLK SLC7A5 KDM3B ABI1 PTPN6 ALK IL11 FLT1 MS4A1 HLA-A GRB7 TBP SMAD7 LDHA TOP2A ABCF1 PLAU KDM1A FGFR3 PDGFRB CD38 UBE2C LTBP1 BAX CD4 C3AR1 PTGER2 EP300 CDK12 PGF ATF2 H2AX RAF1 ZEB1 KIR2DL4 CDKN1A IL15RA MMP9 PIK3R4 PBRM1 LAMTOR1 NSD1 KLRB1 SOCS1 TP73 PFKP MX1 IL10RA TEK MTHFD2 CREBBP ITGA1 PLCB3 CDH1 SDC1 LAMTOR2 CD163 GSR EPC1 PSMB9 MKI67 INHBA CD300A G6PD TCOF1 CHEK2 HSD11B1 ASH1L THBS2 MUC1 COL4A1 MAPK3 ALDOA TSPAN1 AR BTK TOX4 FGFR2 CGAS GZMK ABCG2 SPDEF TNFRSF17 JUP ACKR3 MYBL2 NRDE2 LTBR EGF CCNB2 FANCD2 PARP1 ABCC1 XBP1 SNAI2 DNAJC14 ATG2B MDM2 MST1R ITGB3 FLT3 PTGER4 RUNX1 SIGLEC9 CCL19 FASTKD4 KMT2D MS4A2 CTNND1 SRC MAPK14 ENTPD2 TJP1 KPNA2 IL3RA SNAI1 TPX2 S100A12 TBX21 HGF LIN9 NME1 PRDX1 RAC3 ITGAV SLC1A5 HDAC1 PSMB7 CTSW FOLH1 KRAS CCR1 ITGB8 SPIB IL6 TAPBP CXCL9 THBS1 SMS TNF FGFBP1 IGFBP3 ITGA5 LYN KLK2

Column: Table2.xlsx-Sheet_1-Supplemental_Table_S2_Normalized_NanoString_Data_of_Significantly_Differentially-Expressed_Genes
Genes (69): PDK1 RAC3 LTBR PGK1 ERO1A TOX2 CD44 PTGER2 DLL3 SERPINE1 SMS PKM GLUL VEGFB IRF7 LY96 NUDT2 OSMR ITGB8 P4HA2 SKP2 CHMP2A MAP2K2 GLUD2 MET VCP FGF7 RELB FZD4 CA9 CDC20 AKT3 LAT COL6A1 CAV1 ALDOA MAGEC2 PDGFRB ADORA2B ICAM1 TPD52 LDHA WWC1 LAMC1 HSPB1 GPNMB MYL9 TNS1 VEGFA ITGB3 COL6A2 PLCB3 TPI1 CD68 HLA-E PTEN GLUD1 NBL1 IGFBP3 IL11 MUC1 PIK3R3 WASF2 ITGB1 ATP7A SLIT2 ITGA5 ITPR3 CCNE1

Column: Table3.xlsx-Sheet1-Supplemental_Table_S3_Normalized_NanoString_Data_for_all_Genes_in_the_nCounter_Tumor_Signaling_360_Pathway_Panel
Genes (753): IRF1 VCP PARP2 SELL LOX KLK3 IL3RA DTL CENPA SMO B4GALT1 NFKB2 CLOCK CCR4 SIRPA KDM3B THBS2 CASP3 FEN1 EPCAM DLL3 SMS KAT2B TERF2IP ATR ARID4A MAP2K1 CXCR6 LTA IL11 BRAF FOS COL6A2 MS4A4A SIGLEC9 SOD1 SPDEF CD38 ACOT12 CCL21 CD44 NDUFA2 ATXN7 GRB7 RET PGK1 PTCH2 ATG2B PLEK2 AKT1 IGF1R HRAS ACKR3 CCNE1 PARD3 RFC4 GNAI3 UBE2C RRAGC LAMA4 RAC3 NEK2 FOXP1 WWTR1 BCL2 BLM CHD8 EOMES PLAU OSM BCL2L1 IRF7 APC SFN CCND2 NOS2 CXXC5 NUF2 MAPK8 TGFBR2 ALDOA SLIT2 PIK3R3 ZEB1 CDC25C PGF CD86 UGDH NANOG SETD2 MCM4 KPNA2 IL10 GABPA IL15RA PTGER4 KMT2D ROCK2 XRCC2 TGM2 PIK3R5 PSMB9 GMPS ROCK1 EIF2AK3 ASXL2 MAPK3 ABI1 CCR7 KIF20A RB1 ITGA8 TNFRSF4 CFLAR PDGFB COL6A1 PTPN6 FAS DNMT1 GZMH SQSTM1 AMOTL2 COX5B SIN3A INHBA CD8B KLRG1 ITGAV TEAD1 TNFSF8 JAK1 RAD54L AXL RAD51AP1 PIK3CA GZMA S100A12 CRK TGFB2 CCND1 SSRP1 IFNG CXCL10 CDKN2A RBX1 TEAD2 NCF2 SOX7 OAS2 TYROBP ITGAX CMKLR1 CCNK KLK2 MAP3K14 P4HA2 ENTPD1 EME1 ITGA1 CD8A ERO1A PIK3CB MYD88 CD244 CCNB1 NCK1 CD53 SACK1A FBLIM1 STK3 RNF111 HK2 CTSW KDM5A ADH1A ITGB5 SOCS1 MSH2 CTLA4 SRM IL9R SNAI2 NDUFB1 PLCB3 IL22RA2 TRAF1 LAMTOR1 LTBR BMPR1A ESR1 IFNGR2 MAPK13 GABARAP ACTG2 DKC1 ABCC1 HGF CXCL11 RIMKLB EIF4G1 TNFRSF17 TFDP1 BRCA1 LAMTOR2 ATF2 VAV1 STAG2 TGFB3 CDCA5 WEE1 BYSL CD300A ENTPD2 TPI1 E2F1 STAT3 MX1 BUB1 CCS CAV1 MCM2 RPTOR DUSP6 NUDT2 CD34 CD80 PSMB7 ITK BAD ITGAL MCL1 THBS1 ATP7A ABL1 NCOA2 FLT4 CCNB2 UBE2T FZD4 KIT AURKA TAPBP ARG1 CEACAM1 SMAD7 AKT3 IL15 CD40 HMGA1 TRAF6 IL2RG EGLN3 SLPI NFATC2 AIMP2 SH2D1A ALDH1A3 ASH1L ABCG2 ITGB8 FOLH1 FGFBP1 GSR CSF2RB ATM FMOD PAK2 PDGFRB CD40LG ADORA2B ALK IDO2 IRF3 TNS1 HLA-C CD3G CD4 SOS1 NFKB1 HSPB1 FSTL1 BIRC3 CD27 TAP1 PTGER2 FOXP3 CD6 PDK1 TLR4 TET2 PNOC LTB CREBBP CDH11 IFNAR1 CCNT1 CCNA2 NCOR1 MYC TAP2 VEGFC KDM1A IL2RB FGF7 NOTCH3 MYBL2 TGFB1 KRT16 STK4 SQLE EXO1 MAGEC1 CDK4 FLT3 PDPK1 TNFSF13B TERT SPHK2 PRDX1 NCAPG EPAS1 FLT1 SOX2 PMAIP1 OAS1 IKBKG ARID2 TOP2A MLH1 NRAS TCOF1 GPX1 MAPK14 ATG101 JMJD1C C3AR1 CDC25A GLUD1 CD47 NCF1 PTGS2 LAMC1 LDHA P4HB MTOR EIF4EBP1 CHEK1 TNF VEGFD CDCA8 KEAP1 AR CCNF CD68 RASA1 HLA-A IL12B MAP3K7 FOXA1 BUB1B TP53 CTNNB1 MUC1 IFNA1 PTEN COL6A3 IQGAP1 PSMB10 OAS3 FASLG GNLY EP300 HLA-DRB1 HUWE1 PRIM1 ATOX1 LILRB2 LRRC32 KDM6A ICOS PIK3R2 BCAP31 BRMS1 MTHFD2 SLC7A5 TNFRSF18 IL12RB1 PFKP MLANA SOCS3 CCR2 CD22 MKI67 MST1R CD3E ERN1 KIR2DL3 MNDA OSMR SPINT1 CA9 NOS3 LMNB1 CCR5 IL21R CDKN1A UCHL5 PRF1 CTNND1 MDM2 FBN1 TNFRSF9 EGF SERPINE1 NME1 PIK3R1 DCN SKP2 ESRP2 ERBB2 WWC1 SLC2A1 GPNMB STAT1 TTK MAML2 LAMTOR4 ACKR2 FOXM1 KRAS IL7R SF3B1 EGFR REL SORD IL27RA LAT JAG1 LCK IDH2 SNAI1 CCL13 SUPT16H HJURP IL4R KLK4 BRIP1 CXCR2 JAK2 ADM GREM1 KDR GTSE1 ITPR3 SDC1 AURKB NCR1 CXCL9 GSK3B STING1 IFNAR2 STIP1 ERBB3 MAPK1 CD3D ZAP70 HIF1A PDCD1 SAV1 CD14 MS4A1 PKM IL7 RAD51 CSF3R BLK CCL5 ESR2 MGA IGFBP3 COL4A2 EZH2 TNFSF14 GLUL EDN1 LIN9 DOCK2 PTGER1 CD28 CDK1 IL10RA IRF4 NEIL3 SYK CHUK CCL19 NF1 TOX4 PARP1 SPIB ITGB3 YAP1 GSTM4 CCL2 PDLIM5 FZD1 TRAT1 CGAS CREB1 PA2G4 E2F2 KIR3DL2 PTGER3 NBL1 HSD11B1 CDK6 PIK3R4 IL6 TSPAN1 SIGLEC5 TJP1 FGFR3 RFC2 NKX3-1 WNT5A PRKCA TP73 JUP IDO1 CYBB STAT4 KMT2A DICER1 TIGIT SRC LATS1 WASF2 BCL2A1 CD84 PTCH1 EHHADH KLRK1 TRRAP BAX MALL HLA-DQA1 RB1CC1 ELOVL5 MUC16 TMPRSS2 PFKFB3 HLA-B SLC1A5 EPC1 ITGB6 MSLN COL4A1 RAD54B ARID1A CBX2 ABCC4 HAVCR2 FGFR1 VEGFB CALML3 FCAR TPD52 PARVA RFC3 HCK ATRX CACYBP GZMK PIK3CD RELB FANCD2 RPA3 CDK12 AKT2 MAP2K2 CTNNA1 MMP9 AGO4 ARID1B NKG7 TBX21 TOX2 FZD7 CD163 PRDX2 PPAN DOCK1 GRAP2 ARID4B LIG1 FASTKD4 KLRD1 BRCA2 FCRL2 PLA2G4A TXN SPINT2 IDH1 PCNA FBLN2 B4GALNT1 GLUD2 IL2RA POLE TLR3 H2AX TNFSF11 KIR2DS4 PRDX6 ICAM1 B2M CD274 MLST8 CHEK2 NT5E ITGA5 SREBF1 TNS4 PLK1 AKT1S1 ZMYM2 NFE2L2 CYFIP1 POU5F1 RBBP5 BHLHE40 RICTOR CHMP2A TOX ACSL3 GALNT3 ADORA2A KLF5 CCR1 KIF23 BTK PRKCB ITGB2 CARD11 LAG3 CLSPN ATF4 KIR2DL4 PARP3 MYB MAGEC2 RBL1 NSD1 LAMTOR5 GZMB ATF7IP XBP1 PCLAF FPR1 PBRM1 LAIR1 HMOX1 WRAP53 TCF7 VWF TPX2 CDC20 SH3PXD2A CD209 TNFAIP3 KLRB1 FGFR2 CD33 KIF2C MAFG CPA3 HDAC1 ITGAM CCL4 TEK PDGFRA PLCG2 KRT17 TUBG1 DNA2 LY96 ANGPT2 VEGFA KAT6B CPT2 LTBP1 CD247 HLA-E ITGB1 TXN2 ESRP1 JUN BMPR2 CDH1 SKIL KIR3DL1 MS4A2 GRHL2 BIRC5 RUVBL1 SKA1 CDK2 PDCD1LG2 GPT LAMA2 ITGA11 FANCI CSF2RA LAMB1 LAMC2 TOX3 MYL9 KAT6A CDH5 NFAM1 RRM2 PHB1 LYN ATG4B SERPINB5 COP1 CD276 CEACAM3 MET FZD8 HDC CSF1R FANCA CCNE2 AGO2 PTPRC FRMD6 JAK3 TCL1A TIMELESS LAMB3 IL6ST CXCR4 SMC3 CD19 ITPR1 PRKACA RUNX1 CDCP1 SHH RAF1 TXNRD2 LCN2
